Paper: PMC6028598
Source: Rummagene, which extracts columns of genes from supplementary tables. Genes are given as human symbols even where the study used another organism, and not in the table's order.

Column: fphar-09-00675.nxml--Target_genes
Caption: Table **1**  Primers used in quantitative real-time PCRCCKFoxp3IL-10IL-17ARORγTSPSSTVIPβ-actin
Genes (6): SST IL17A TFF2 CCK VIP IL10
